Paper: PMC9449459
Gene lists read by software from the paper's tables and supplementary files (Rummagene). Names were converted to human gene symbols, whatever the organism studied; row order is not kept.

Column: Table_1.DOCX-0-Primers
Caption: Click here for additional data file
Genes (12): ATP5PF CD1A CD1C CD1D F10 F11 F2 F3 F5 F7 F8 F9
